Gene lists read by software from the paper's tables and supplementary files (Rummagene). Names were converted to human gene symbols, whatever the organism studied; row order is not kept.

Genes (516): PRSS36, NFYA, MBLAC1, DAZAP1, TCAF1, PLK5, RTF2, STX4, NUGGC, POLR2E, LY9, KLK15, ERCC2, NCR2, CR1, GIGYF2, BCL3, ZKSCAN1, SORL1, HS3ST1, ELP3, STYX, NR1I3, VMO1, TASOR, NECTIN2, FGF22, RPS27L, MS4A3, CCDC25, KLK10, SIX5, NYAP1, RUSF1, ACHE, SIGLECL1, PACSIN3, USP6, KNOP1, PTK2B, PSMC6, SIGLEC12, HIKESHI, SIGLEC9, AHSP, TMEM139, HLA-DQB2, BCKDK, TRIP11, PCP4L1, ALPK2, TAS2R39, APOC1, MEX3D, MS4A12, PILRB, FAM174C, SLC24A4, CR1L, PLXNA2, BIN1, SIGLEC5, USP6NL, SETD1A, HESX1, ZNF175, TFAP2C, GP1BA, GPR137C, TRIP6, FBXO46, BCL7C, MIMS2, INCA1, CEACAM16, RAPSN, KLK12, FNBP4, VKORC1, FOXP4, TREML1, ZSCAN21, MS4A8, HLA-DPA1, STAG3, RABEP1, ALDH1A2, ADAMTSL5, TANC2, MYPOP, TREML2, DENND6A, MS4A5, SLC12A9, HLA-DMB, NUP88, HLA-DRB5, CBLN4, AGFG2, IWS1, CTU1, TAP2, TREM2, BSG, C1QBP, CD79B, ZNF594, KLK5, FCGR3A, ITLN2, TECTA, ITGAX, CYB561, EPHX2, UPF2, SLMAP, PCSK4, WSCD1, ZNF3, GPRC5B, FAM209A, AZU1, NR1H3, ETFB, TNFRSF21, STRADA, ARID3A, RNF111, MINK1, GSTK1, CD244, CSTF1, FOXA3, SIGLEC7, TREM1, TPM1, ATP5MC1, OOSP1, HLA-DRA, IGFL3, KLK2, RPS15, PRTN3, LACTB, RTN2, ERO1A, GCNT7, ERCC3, APPL1, CD46, ADAM10, SNRPD2, OPA3, TMEM126A, GLTPD2, C19orf25, LIPC, ZNF296, GEMIN7, NDUFB1, OR10V1, EPO, TLN2, ZYX, MS4A2, CSHL1, CHRNE, IQCK, CKM, FAM209B, ACTL6B, LIM2, SLC25A11, GNPNAT1, PTCHD4, CBARP, ZNF668, TSBP1, SBNO2, EPHB4, ACE, DDHD1, FAM131B, PTBP1, C19orf84, TRIM4, CALCOCO2, SMARCD2, GDE1, MS4A6A, PSMB8, STMN4, FBXL19, PDE12, CLPTM1, FTSJ3, SIGLEC8, CTAGE6, ARFGAP2, CELF1, CD55, IGSF23, NOTCH4, PPP1R13L, UFC1, PCOLCE, ERCC1, OOSP2, RPAIN, FBXO24, RAB8B, ZNF180, GPC2, AURKA, CLEC11A, USP40, WWOX, MS4A4A, CCDC47, AGPAT1, ASB14, TRIM72, CCP110, CASS4, PHB1, CD33, APH1B, BRD2, TMC5, PPOX, NANOS2, SLC52A1, FCGR2A, MS4A4E, KAT7, HLA-DQB1, DDX42, GZMM, MYO7B, CDC34, CLASRP, CHRNA2, EFHD1, DERL2, BCAM, NUP160, PYCARD, PVR, UBE2Z, CAMTA2, FKBPL, ACP4, MARK4, TXNDC16, HLA-DMA, KLC3, TRPV5, ATG16L1, DCAF7, SOFU1, MISP, IGLON5, HLA-DOB, MS4A6E, ADAMTS5, MTCH2, TMEM126B, IGFL2, EED, NEDD4L, CLCN1, LRP4, ARMC5, IGFL1, TAS2R41, CEACAM18, ZNF689, NDUFS3, CLU, CFAP119, ESCO2, CLNK, FUS, RIN3, GOLGA5, DNAH12, MUC3A, RNF126, KIF1C, ECHDC3, KLK1, SCARA5, GNB2, BLID, KLK8, PILRA, TACO1, TMEM259, GIP, PBK, ORAI3, TGFB1I1, OARD1, VPS35L, CEACAM19, ARF4, FSTL3, ADAMTS1, ARHGEF3, TOMM40, SLC39A13, AZGP1, ATXN3, GAL3ST4, FAM180B, CSTPP1, CBLC, NGFR, PRSS57, DHTKD1, SAG, HLA-DPB1, SCIMP, GRIN3B, ITPK1, SC5D, EPHA1, GPR32, MIS12, IL17RD, BMP7, C4BPA, MYBPC3, TCN1, SRCAP, MIDN, MADD, OPN5, ABCA7, LAMTOR4, OR2AE1, FCER1G, APP, ABI3, ADGRF5, AP4M1, MALT1, HERC1, ITLN1, ADRA1A, ZNF532, DLG2, ZNF629, KLK4, PLD2, ZNF646, FBRS, POLR1G, TM4SF5, NLRP1, NEU2, OR9A2, LGMN, MED16, ME3, TREML4, KLK13, PRR14, ADGRF1, GYPC, EML2, NDUFS2, GIPR, ATP5F1D, HSD3B7, FCGR2B, GP2, CCNB2, R3HDM4, POP7, PALM, KLK7, MS4A14, RNF167, ITGAD, ITGAM, VSIG10L, TRIM35, POLRMT, SNF8, PIP, MCM7, GPR139, SRRT, CYYR1, SYTL2, CREBZF, STK11, NXPH3, PSMB9, ZNF652, MC3R, MYO1E, REEP6, PPT2, CD48, IGFL4, NKG7, PHKG2, HCN2, FAM117A, CD2AP, CCDC83, HLA-DOA, CLEC19A, SYMPK, HLA-DQA2, SNORC, KLK9, NGEF, KLK6, VASP, DDB2, CFAP126, LIMD2, USP3, MAF, NOVA2, DHX33, KEL, HLA-DQA1, CYP27C1, LRCH4, CCDC89, SPI1, STX1B, TAC4, CASP2, C1QTNF4, BTNL2, HAS1, SPOP, ARHGAP45, MAP3K3, ZMYND15, ZFP3, FERMT2, MS4A1, CNTNAP2, CELF2, CA12, KAT8, ZNF229, SDHC, SEC61A2, SIGLEC6, CLDND2, RELB, B4GALNT2, CCDC61, CSH1, INPP5D, MDFI, GNGT2, ATF6B, PROC, SLAMF7, MS4A13, PRSS53, IGF2BP1, SCN4A, UNC5CL, MINDY2, RNF40, DGKD, ZCWPW1, PICALM, AGBL2, ZNF843, CHGA, LRFN2, SIGLEC10, DMWD, ARHGAP30, STX3, ADGRF4, TAS2R40, CD34, PSMC3, PHOSPHO1, RSPH6A, CR2, ACP2, TAS2R60, CTF1, MRPL16, SCARA3, SPAG7, PFDN2, CCDC81, KLK3, MAP3K2, ZNF232, WDR18, ENO3, PROSER2, PRSS8, OR6V1, KLK14, CNN2, PSMB6, CPSF2, MPZ, IRF2BP1, CFD, ADAMTS4
Column: 41598_2020_61883_MOESM3_ESM.csv--Unnamed_3
Caption: loci and gained access to summary statistics from two large AD GWAS with approximately **4**  Supplementary table 4

Genes (9): GRID1, KLHL21, DNAJC11, PHF13, TLL1, ZBTB7C, CSMD1, RIOK3, MCPH1
Column: 41598_2020_61883_MOESM2_ESM.xlsx-STable1-Unnamed_8
Caption: and after excluding the markers eliciting significant associations in the APOE region we found **1**  Supplementary tables 1-3

Genes (28): PICALM, ALPK2, APOE, PILRA, CLU, BIN1, KAT8, SLC24A4, USP6NL, SCIMP, INPP5D, CD33, CNTNAP2, ADAMTS4, ADAM10, CR1, SORL1, UNC5CL, CLNK, HESX1, CD2AP, MS4A6A, ZNF652, CNN2, FBXO46, APH1B, CASS4, HLA-DQA1
Column: 41598_2020_61883_MOESM2_ESM.xlsx-STable2-Unnamed_3
Caption: and after excluding the markers eliciting significant associations in the APOE region we found **1**  Supplementary tables 1-3

Genes (24): CR1, ACE, IQCK, ECHDC3, SORL1, MS4A2, ADAMTS1, CASS4, FERMT2, CD2AP, BIN1, INPP5D, ADAM10, EPHA1, SPI1, PTK2B, CLU, SLC24A4, PICALM, TREM2, WWOX, HLA-DRB1, NYAP1, ABCA7
Column: 41598_2020_61883_MOESM2_ESM.xlsx-STable3-Unnamed_3
Caption: and after excluding the markers eliciting significant associations in the APOE region we found **1**  Supplementary tables 1-3

Paper: PMC7081222
